Gene lists read by software from the paper's tables and supplementary files (Rummagene). Names were converted to human gene symbols, whatever the organism studied; row order is not kept.

Genes (950): AAAS, ABHD5, ABHD8, ABI1, ABI3, ACADM, ACBD6, ACIN1, ACOX3, ACSL1, ACTA1, ACTL9, ACTR6, ACTR8, ACVR1B, ADAMTS5, ADAMTS7, ADAP1, ADAR, ADARB2, ADCY3, ADCY4, ADCYAP1, ADD2, ADHFE1, ADPRHL1, AEBP2, AFG3L2, AGAP1, AGBL4, AGPAT1, AGPAT3, AGRN, AHNAK, AHNAK2, AIFM2, AJAP1, AK2, AK9, AKAP10, AMPH, ANAPC1, ANKDD1A, ANKRD16, ANKRD17, ANKRD27, ANKRD36B, ANKRD39, ANO3, ANO7, AP1S1, AP3B2, APCDD1, AQP1, ARAP3, ARFGAP2, ARG2, ARHGAP17, ARHGAP23, ARHGAP27, ARL15, ARL4C, ARL6, ASAP2, ASB13, ASGR1, ASPG, ASPSCR1, ASRGL1, ATAD3A, ATG10, ATG5, ATP10A, ATP11A, ATP13A1, ATP1B2, ATP1B3, ATP6V1E2, ATXN2, AUTS2, AZIN1, B3GALT1, BAIAP2, BAMBI, BCAS3, BDNF, BEND7, BFAR, BHLHE23, BIN1, BMPR1A, BOLA3, BPIFB1, BRAT1, BRD1, BRD2, BRSK2, BSN, BTBD10, C11orf96, C12orf75, C19orf12, C19orf25, C1orf159, C2CD4B, C3orf70, CA4, CABYR, CACNA1C, CACNA2D2, CACTIN, CADM2, CALM2, CAMK2G, CAMTA1, CAPN1, CAPRIN1, CARD11, CARD14, CASP9, CATSPERE, CATSPERQ, CBFA2T3, CBFB, CCAR1, CCDC134, CCDC34, CCDC39, CCDC83, CCDC88B, CCDC88C, CCK, CCL25, CCNE2, CCNJ, CCNT2, CCNYL1, CCZ1B, CD19, CD28, CD3D, CDC42EP4, CDC73, CDCA8, CDH23, CDH24, CDK5R2, CDKN1B, CDX2, CELF4, CELSR1, CELSR2, CEMIP, CENATAC, CEP112, CEP128, CFAP144, CFAP206, CGREF1, CHD7, CHGB, CHID1, CIART, CIC, CINP, CITED2, CKAP5, CKB, CLASP1, CLDN23, CLK4, CLSTN2, CLXN, CMTR1, CNOT2, CNTN6, COBL, COL11A2, COLEC12, CORO1B, CORO7, COX7A2L, CP, CPAMD8, CPEB3, CRADD, CREB1, CSPG4, CTBP2, CTNNA2, CTNNBL1, CTSB, CUL2, CYFIP1, CYLD, CYP3A4, DAB1, DACH1, DAZL, DBX1, DCSTAMP, DCUN1D5, DDIT4, DEFB1, DENND1B, DEPDC7, DEXI, DGKZ, DHRS13, DHRS7B, DIP2C, DKK1, DKK2, DLAT, DLGAP2, DLK1, DLX1, DLX2, DLX4, DMAP1, DNAAF5, DNAH2, DNAJB1, DNAJC10, DNAJC4, DNALI1, DNASE2, DOCK5, DOK3, DOK5, DPF3, DPH2, DPP6, DPY19L1, DPYSL3, DRC8, DSC2, DSP, DUSP16, DUSP4, EBF3, ECHDC1, ECT2, EEF1AKMT1, EEF1AKMT2, EEF2, EFEMP2, EIF6, EIPR1, ELL, ELMO1, EMID1, EML2, ENGASE, ENPP4, ENPP5, EPAS1, EPB41L4B, EPCAM, EPHA3, EPHB2, EPS8L2, ERCC3, ERF, ETAA1, ETNK2, ETS1, EXOC2, EXOSC4, EXT1, EXT2, EXTL3, EYA4, F11R, F2R, FAM110D, FAM135A, FAM13A, FAM13B, FAM168A, FAM171A2, FAM20B, FAM20C, FAM219B, FAM241A, FAM53A, FAM90A1, FBLN7, FBXL18, FBXO2, FBXO4, FCF1, FCGR3B, FCGRT, FCHO1, FCMR, FER, FFAR2, FGF5, FGG, FGR, FKBP10, FLRT2, FOXD2, FOXI1, FOXK1, FOXS1, FRMD5, FUT8, FYRD1, FZD8, FZD9, FZR1, GAB4, GAD2, GADD45GIP1, GAK, GALNS, GALNTL6, GARRE1, GATA5, GATAD2A, GBX1, GCH1, GDF2, GDF6, GFI1, GFRA3, GGH, GLRX3, GLT1D1, GLUL, GNG7, GOLGA3, GP9, GPATCH1, GPC1, GPR139, GPR142, GPR78, GRB2, GRHL3, GRIK2, GRK6, GRM2, GRM4, GSX2, H2AZ2, H2BC13, HAX1, HBG2, HCRTR2, HDAC4, HECA, HES6, HEY1, HLA-E, HNF4A, HNRNPC, HOXA7, HOXC13, HOXC9, HOXD10, HPS6, HS3ST5, HSD17B14, HSD17B7, HSP90AB1, HYKK, ICA1, IGF1R, IMPA1, INTS1, IPPK, IRF4, IRX2, IRX4, ISG15, ISL1, ISM1, ITGA4, ITGB2, ITLN1, JAML, JMY, JPH3, KALRN, KCNA2, KCND3, KCNH4, KCNJ3, KCNK12, KCNK18, KCNK3, KCNQ1, KCNQ4, KCTD3, KCTD5, KDM3B, KHDRBS1, KIAA0930, KIF3A, KIFC1, KIFC2, KIFC3, KLC1, KLF16, KLHL25, KNTC1, KREMEN1, KRT79, KRTAP4-3, KSR2, LCOR, LEFTY1, LENG1, LILRA4, LILRB1, LINGO1, LLGL2, LMBRD1, LMNA, LMNB2, LMOD1, LOC728392, LONP2, LONRF2, LPCAT1, LRRC43, LSM14A, LTA4H, LTBP2, LTBP3, LTO1, LUC7L2, LZTR1, MACF1, MACROD2, MAML1, MAPK14, MAPK8IP1, MAPK8IP2, MARK3, MAZ, MB, MBD3, MCAM, MCF2L, MEAF6, MED12L, MED4, MED9, MEIOC, MELK, MEOX1, MEST, METTL16, METTL26, MFHAS1, MFSD1, MFSD6, MGAT1, MGMT, MIS18A, MIXL1, MKI67, MKX, MLLT1, MLLT10, MLXIP, MOSPD3, MPHOSPH8, MPP2, MPV17L2, MR1, MRGBP, MRI1, MROH6, MRPL17, MRPL20, MSL1, MSX2, MT1G, MTG1, MTRF1L, MVB12B, MYC, MYH14, MYLIP, MYO5A, MZT1, NAA30, NAGK, NALCN, NBPF3, NBPF9, NCKAP5, NCOA5, NCR3LG1, NDUFA10, NECTIN4, NEK9, NELFA, NELFCD, NETO2, NEU1, NEU2, NEUROG3, NFATC4, NFIX, NIBAN1, NKTR, NLGN1, NLRC3, NOC4L, NOPCHAP1, NOTCH4, NPAS4, NPBWR1, NPC1, NPHP4, NPM2, NR2F1, NR4A3, NRARP, NRF1, NRIP1, NRP1, NRSN2, NRTN, NRXN2, NSD2, NT5M, NTAQ1, NTM, NTSR1, NUP54, NUS1, OLFML2A, ONECUT1, OPA1, OPTN, OR11A1, OR4C46, OR51Q1, OR8I2, ORAI1, ORC2, OSBP2, OSGEP, OTX1, P2RX5, P3H4, PA2G4, PADI2, PALM, PANK3, PARP8, PASK, PAX2, PAX7, PBX3, PCDH18, PCDH9, PCGF1, PCGF3, PCNT, PCYT2, PDGFA, PDZD2, PEAR1, PEBP4, PGP, PHAX, PHF21B, PHLDB3, PHOX2B, PIEZO2, PIGB, PIK3R5, PIM1, PIP4P1, PITPNC1, PITX2, PKIB, PKP4, PLCH2, PLEC, PLEKHA7, PLEKHG3, PLVAP, POLD2, POLR2B, POMC, POR, POTEA, POTEF, POU2AF1, POU2F3, POU4F3, POU6F2, PPFIBP1, PPM1H, PPP1CB, PPP1R14D, PPP1R2, PPP1R3B, PPP4R2, PRDM14, PRDM8, PRDX2, PRDX6, PRELID2, PRELP, PRKAR1B, PRKCB, PRKCE, PRKCZ, PRKD1, PRPSAP2, PRSS16, PRUNE2, PTAFR, PTCH1, PTF1A, PTGFR, PTPRN2, PTPRS, PXN, PYM1, QKI, QRFPR, QSOX2, RAB18, RAB23, RAB32, RAB40C, RABEP1, RAD51, RALGPS1, RAPGEF6, RARS1, RASA3, RASGEF1C, RBBP6, RBFOX2, RBM20, RBM25, RBMS2, RCBTB1, REEP5, REG3G, RFK, RGL2, RGPD2, RGS12, RHBDD2, RILPL1, RIMBP2, RIMS3, RING1, RNASEH2C, RND2, RNF135, RNF213, RNF39, RNFT2, RNPC3, ROCK1, RP1L1, RPL28, RPRD2, RPRM, RPS15A, RPS29, RPS6KA2, RPTOR, RSPO2, RSPO3, RTN2, RUBCNL, RUNDC3A, RUNX1, RWDD1, S100B, S1PR5, SACM1L, SAFB, SALL1, SALL3, SAMD1, SAV1, SBNO1, SCARF2, SCN9A, SCRN2, SCUBE3, SDC1, SDCBP, SDK2, SEC22B, SEC22C, SEH1L, SEL1L, SELP, SEMA3F, SEMA4B, SEMA5B, SERTAD1, SETD1A, SFRP1, SGK1, SGK3, SH3BP5, SHISA7, SHISAL2B, SHOX2, SIGLEC6, SIK1, SIRPA, SIX2, SIX3, SKP1, SLAIN2, SLC12A4, SLC16A10, SLC1A2, SLC1A6, SLC22A23, SLC23A2, SLC24A3, SLC25A1, SLC25A24, SLC25A28, SLC2A14, SLC35D4, SLC35E1, SLC39A10, SLC45A1, SLC46A3, SLC5A1, SLC5A9, SLC6A2, SLC6A5, SLC6A9, SLC7A2, SLC9A3, SLCO1B1, SLCO5A1, SLITRK5, SMAD3, SMAD4, SMAD6, SMARCA5, SMYD3, SNAP25, SNAPIN, SNCAIP, SNTA1, SNTG1, SNUPN, SOCS2, SORBS2, SORBS3, SORCS3, SORD, SORL1, SPACA7, SPATA4, SPATS1, SPDYA, SPMAP2, SPMIP3, SPRY2, SRL, SRPK2, SRRM2, SRXN1, SSX2IP, ST3GAL1, STIP1, STK10, STK11IP, STK17B, STK32B, STK33, STMN2, STON1, STRIP1, STX10, STX18, SULT4A1, SUSD1, SYK, SYNPO, TAF4, TAF8, TAFA5, TAMM41, TARBP1, TARS3, TASOR2, TBC1D10A, TBC1D20, TBC1D28, TBC1D32, TBX15, TBX18, TBX4, TCEA3, TCF7L1, TCP11, TCP11L2, TDRD3, TEAD3, TENM2, TENM3, TENM4, TEX14, TEX44, TFAP2B, TGIF1, TH, THBS2, THRB, THUMPD3, TIGD2, TLL2, TLX1, TMBIM6, TMCC2, TMCO1, TMEM131, TMEM175, TMEM18, TMEM185B, TMEM248, TMEM39B, TNFRSF21, TNFRSF9, TNNI2, TNP1, TOM1L1, TOP1MT, TOP2B, TOR1B, TPRKB, TRAM1L1, TREH, TRIM15, TRIM26, TRIM3, TRIM36, TRIP11, TRMT5, TRMU, TRNT1, TRRAP, TSC22D1, TSEN2, TSPAN5, TTC22, TTI2, TTLL8, TTYH2, TUBB, TXNDC11, TXNDC16, U2AF2, UAP1, UBD, UBE2E1, UBE2I, UBR2, UHRF2, UIMC1, UNC80, UNCX, UQCC6, USP38, UTP3, UTP6, UVSSA, VAMP2, VAPA, VAX1, VEGFA, VHL, VPS72, WDR27, WDR47, WDR91, WIPF1, WIPI1, WIPI2, WNK4, XKR6, XRCC5, XYLT2, YPEL3, YTHDC2, YY1, ZBED3, ZBP1, ZBTB4, ZBTB46, ZBTB7C, ZBTB9, ZC3H12A, ZC3H18, ZCCHC7, ZCRB1, ZDHHC14, ZDHHC7, ZFAND4, ZFHX3, ZFPM1, ZHX3, ZMYM1, ZNF121, ZNF138, ZNF184, ZNF195, ZNF219, ZNF224, ZNF287, ZNF311, ZNF394, ZNF438, ZNF496, ZNF521, ZNF552, ZNF559, ZNF578, ZNF589, ZNF621, ZNF662, ZNF668, ZNF672, ZNF689, ZNF691, ZNF717, ZNF763, ZNF783, ZNF8, ZNF80, ZPBP, ZSCAN18, ZSCAN22, ZSWIM8
Column: 13148_2019_780_MOESM1_ESM.csv--Genes
Caption: mixed models with gender and time interaction effects included (Model 2), we identified at **1**  Additional file 1. List of 1,179 CpGs, DNA-M changes across adolescence were gender-specific (FDR=0.05)

Genes (21): ADCY9, ADRA1D, AKT3, CAPN2, CCR4, GNAO1, GNB1, GRIK2, GRIK5, GRM2, HECW1, IRS2, MAP3K7, NEFM, NPY1R, OPRK1, PDE10A, PDE1C, PRPH, RELA, TRAF3IP2
Column: 13148_2019_Article_780.nxml--Ratio
Caption: via RNA-seq. Of the 21 CpGs, 18 were available for the analysis. Genes within **5**  Association of DNA-M at each of the 18 CpGs with expression of their mapped genesTRAF1HLA-CAHRRMAD1L1RPH3ALSBNO2SKIAVPR1BBSNPLAGL1ITGALGNG7IER3SRMFAN1PDE1C

Genes (10): AHRR, AVPR1B, BSN, FAN1, IER3, ITGAL, PDE1C, SKI, SRM, TRAF1
Column: 13148_2019_Article_780.nxml--CpG_sites

Genes (16): AHRR, AVPR1B, BSN, FAN1, GNG7, HLA-C, IER3, ITGAL, MAD1L1, PDE1C, PLAGL1, RPH3AL, SBNO2, SKI, SRM, TRAF1
Column: 13148_2019_Article_780.nxml--Gene

Paper: PMC6888960
